Paper: PMC3511529
Gene lists read by software from the paper's tables and supplementary files (Rummagene). Names were converted to human gene symbols, whatever the organism studied; row order is not kept.

Column: pone.0050393.s002.xls-ratio_1_3_females-Symbol
Caption: old females and males with ratios of 1.3 and above (full data provided in **Table S1**)  Complete list of genes regulated in female skin with age ( P -value≤0.05; detection ratio 1.3). Genes that were judged as non-detectable by the BG value criterion were excluded from analysis.(XLS)  Click here for additional data file
Genes (481): AARS2, AARSD1, ABCB8, ABCB9, ABCG1, ADAM19, ADAMTSL5, ADCK1, ADCY9, ADGRA2, ADNP, ADORA2A, AFG1L, AGAP1, AHNAK, AK9, AKR1B10, ANKS1A, ANTXR1, AP4M1, APCDD1, APLN, APP, AQP1, ARAF, ARFGEF2, ARHGAP10, ARHGAP26, ARHGAP5, ARID3B, ARL3, ARX, ASIC2, ASNS, ASPN, ATG12, ATIC, ATOX1, ATP2A2, ATP5F1D, ATP5PF, ATP8B2, ATPAF2, ATRN, ATXN1, AXIN2, B2M, B3GALNT1, BAIAP2L2, BCAR1, BCOR, BGLAP, BICRA, BMF, BTBD7, C19orf18, C1QTNF3, C3orf62, C5, CA5B, CASP1, CASP2, CBL, CBX7, CCBE1, CCDC47, CCDC80, CCN5, CCT5, CD2BP2, CD44, CD47, CD59, CD74, CD81, CD9, CD99, CDH11, CDK5RAP2, CERCAM, CFAP70, CFD, CFLAR, CHMP4A, CHODL, CHRNA10, CHST14, CHURC1, CINP, CLDN11, CLIC1, CNBP, CNOT6, COG4, COL14A1, COL18A1, COL1A1, COL1A2, COL3A1, COL5A2, COL6A1, COL6A2, COL8A2, COPG1, CORIN, CPSF3, CPT1B, CPT1C, CPVL, CPZ, CRKL, CST3, CTC1, CTSK, CYP26B1, CYP7B1, CYTH2, CYTH3, DCAF7, DCANP1, DCN, DDRGK1, DENND1C, DHRS4, DHRS4L2, DHX58, DIAPH2, DLX1, DMD, DNAH3, DNAL4, DNHD1, DOCK6, DOCK9, DPH6, DPH7, DPP4, DPP8, DPYSL2, DPYSL3, DRG2, DVL3, DYNC2LI1, DYNLL2, EEF1A1, EIF2AK3, EIF2AK4, EIF3C, ELF4, ELMOD2, EMP1, EMX2, ENDOG, EP300, EPHX4, ERAP2, ESRRA, EVC, F5, FAM174C, FAM180A, FAP, FARP1, FARSB, FBLN1, FBXW4, FGFR1OP2, FGL2, FKBP9, FLNC, FNBP1, FNTB, FOLR3, FOXF2, FOXJ3, FSCN1, FZD1, FZD7, GADD45GIP1, GAMT, GAS1, GATAD2B, GATB, GCNA, GLDN, GLI3, GLI4, GPNMB, GPR15, GPT, GPX7, GTF3C6, H2AJ, H3-3A, HBQ1, HEMK1, HLA-DPA1, HLA-DRB4, HMG20A, HOXD10, HSD17B10, HSPA4, HYAL3, IGFBP3, IL4R, INTS3, IRF2BP2, IRX5, ITGA2B, ITM2C, ITPR2, JAM3, KAZALD1, KCNS3, KHNYN, KIAA0408, KLF13, KLF3, KLHDC4, KLHL21, KMT2E, KRAS, LAX1, LGALS3, LGR4, LIPT1, LMOD3, LPP, LRIG3, LRP11, LRPPRC, LRRC15, LRRC28, LRRC8D, LYSMD1, MAGOH, MAMDC2, MAML1, MAN1A2, MAP2K5, MASP1, MATN4, MBTPS1, MCPH1, MECP2, MECR, MEF2D, MEIS1, MEX3D, MIB1, MIDEAS, MINDY1, MITF, MMAB, MMP2, MMP23B, MMP27, MOB3B, MPZL1, MRC2, MRM3, MRPL12, MRPL27, MRPL28, MRPL43, MSI2, MTG1, MXD1, MYL5, NAXE, NCALD, NCKAP1L, NDST1, NDUFS1, NDUFV3, NFATC4, NFKBIB, NLGN2, NLGN4X, NOL3, NOP53, NPC1, NR1H4, NRBF2, NREP, NUDT8, OLFML2A, OLFML2B, OMD, OPLAH, OPRD1, OR52N2, ORC6, OTUD4, P3H3, PAMR1, PAXIP1, PBX3, PCOLCE, PDGFRA, PDIA5, PDSS2, PELI2, PGLS, PHETA2, PHF2, PHKA2, PI16, PIGH, PIGT, PLAAT1, PLPPR4, PNKP, PPIC, PPIL3, PPP1R7, PPP1R8, PROSER2, PRRT3, PSMB3, PTGFRN, PTPN2, PTTG1IP, PURA, PXYLP1, RAB11FIP5, RACK1, RAD23A, RAI2, RAP2C, RAPH1, RBKS, RDH16, RNF216, RNF38, RNF4, RNF44, ROCK1, ROR1, RPH3AL, RPL11, RPL12, RPL19, RPL3, RPL30, RPL31, RPL35, RPL35A, RPL38, RPL39, RPL5, RPLP0, RPLP2, RPS10, RPS11, RPS12, RPS13, RPS14, RPS15, RPS15A, RPS16, RPS18, RPS19, RPS2, RPS20, RPS24, RPS25, RPS27A, RPS28, RPS29, RPS3A, RPS6, RPS8, S100PBP, SALL2, SCAND1, SCAP, SCARA5, SCARB2, SFRP2, SGPP1, SGSH, SH3BP4, SH3KBP1, SHARPIN, SHISA2, SIRT6, SKA2, SLC33A2, SLC39A1, SLC39A8, SLC41A1, SLC9A8, SLCO2A1, SLIT3, SMURF1, SNTB1, SNX27, SORL1, SP4, SPAG8, SPOCK2, SQOR, ST6GAL1, STAT1, STK35, STK40, STMN3, STX12, SUGP2, SULT1A4, SUMF2, SUN1, SUSD6, TAF10, TAF5L, TAGLN2, TANGO2, TBC1D17, TBCC, TCEANC2, TFDP1, TFRC, TGFBI, THRA, TIGD1, TIMP1, TIMP2, TLR8, TMEM171, TMEM200A, TMEM26, TMEM43, TMEM52, TOM1L2, TOMM20, TOPBP1, TP53INP2, TPCN2, TPST1, TPT1, TRAM2, TRAPPC2L, TRERF1, TREX1, TRIM15, TRIM33, TRIM41, TSHZ1, TTC1, TTI1, TTLL3, TUBAL3, TYRO3, UBA52, UBE2N, UBR1, UFD1, UPF3B, VASN, VCAN, VPS26A, WDR18, WDR45B, WIF1, WNT5A, ZCCHC14, ZCWPW1, ZDHHC24, ZFAT, ZFTRAF1, ZHX2, ZMIZ1, ZNF337, ZNF385D, ZNF514, ZNF536, ZNF563, ZNF595, ZSCAN31, ZSCAN32

Column: pone.0050393.s003.xls-ratio_1_3_male-Symbol
Caption: males with ratios of 1.3 and above (full data provided in Table S1 and **S2**)  Complete list of genes regulated in male skin with age ( P -value≤0.05; detection ratio 1.3). Genes that were judged as non-detectable by the BG value criterion were excluded from analysis.(XLS)  Click here for additional data file
Genes (372): ABCA3, ABCG1, ACADSB, ACBD4, ACP5, ACTR8, ADAP1, ADCK5, ADPRHL1, ADSS2, AFF4, ALDH1L1, ALDH4A1, ALG12, AMDHD2, ANTKMT, ARFRP1, ARID4B, ARL9, ARNT2, ARPC1A, ARRDC1, ARSA, ART3, ASB4, ASS1, ATL2, ATP13A2, ATXN3, AURKAIP1, AXIN2, B3GALNT1, B3GALT4, BAX, BBS10, BCAN, BCL11B, BCL9L, BET1, BNIP3, BRWD1, C1QL2, C1QL4, CAMK1G, CAPN11, CARF, CASP8AP2, CCSER2, CD40, CDC42BPA, CDH13, CEACAM7, CEBPA, CENPL, CFAP251, CHORDC1, CHRNB3, CHST11, CIAO3, CIB2, CILK1, CINP, CISH, CITED4, CIZ1, CLASP2, CLDN15, CLK1, CLN3, CLN6, CNOT12, COL1A1, CORIN, COX11, COX14, CPSF1, CPT1B, CPZ, CRABP1, CRTC1, CRYZ, CUL5, CYB561D2, CYP11A1, CYP2S1, DAB2IP, DBR1, DDIT4, DHX40, DIO2, DLX3, DNAI1, DNAJB4, DNM2, DOC2A, DOCK9, DPH7, DR1, DSC3, ECH1, EDEM3, EFNB2, ENO3, ENTPD3, ENTPD7, EPHA4, FAM174C, FAM177A1, FAM3C, FBXL8, FBXO11, FBXO30, FGFR1OP2, FKRP, FLII, FLRT2, FOXD1, FRAS1, FZD7, FZD8, GAMT, GAS2L1, GATB, GIMAP2, GIPC1, GJB6, GLE1, GNAQ, GORAB, GPAA1, GPAT3, GPM6B, GPR50, GREM2, GRINA, GSR, H1-10, HAPLN3, HAS3, HECTD3, HLA-F, HNRNPH1, HOXA2, HSD11B1L, HYLS1, ICA1, IL17RC, IL26, ILF3, IRAG2, KAT5, KCNV2, KDM4B, KIT, KLF11, KLHL24, KRT77, LGR4, LHX2, LRFN3, LRIG3, LRP8, LRRC61, LTBR, LYPLA2, MAF1, MAMDC4, MAOA, MAP2K2, MAP4K3, MATN4, MC1R, MDN1, MED22, METRN, MEX3B, MIB1, MIX23, MKNK2, MKS1, MMP27, MMP28, MOB1B, MORC3, MPI, MPZ, MRPL53, MRPS12, MYORG, MYRFL, NAPEPLD, NCDN, NECTIN2, NEURL2, NKD1, NLGN2, NOL3, NPLOC4, NPR1, NUDT14, NUDT21, NUP43, OCA2, OR4S1, OR52N2, ORC4, OTOP3, OTUB1, PAOX, PAPLN, PAQR3, PARP10, PAX8, PAXBP1, PAXX, PCDH20, PCP4, PCSK2, PDE4B, PDS5B, PDZRN4, PEX6, PGLS, PHETA1, PHKG2, PIEZO2, PLA2G6, PLAU, PLCD1, PLEKHJ1, PM20D2, PMP2, PMP22, PNCK, POLD4, POLR2E, POR, PPARD, PPFIA1, PPP1R12A, PRCC, PRKAR1B, PRPF6, PRRX2, PSMB10, PSRC1, PTGFRN, PTP4A3, PXDC1, QPCT, RAD17, RASL11B, RCHY1, RDH16, RELA, RFX7, RGS19, RIMS4, RMI1, RPRM, RPS6KB2, RSU1, RTEL1, SAMD10, SCAMP4, SCCPDH, SCRG1, SCRN2, SCUBE2, SDE2, SEC23A, SEMA4F, SERF2, SHISA2, SHKBP1, SIRT4, SIRT6, SLC22A15, SLC22A3, SLC23A1, SLC2A11, SLC2A12, SLC33A2, SLC35F1, SLC38A6, SLC39A9, SLC45A2, SLC45A3, SLC49A3, SLC5A6, SLC6A17, SLX9, SMARCAD1, SMPD1, SOCS5, SOSTDC1, SPSB1, SSX2IP, ST14, STK38L, STK40, STXBP3, TAAR2, TAF1, TAF10, TAF1L, TAPBP, TBC1D32, TCAIM, TINAG, TLE3, TLE4, TM7SF3, TMEM123, TMEM129, TMEM242, TMEM255A, TMLHE, TMTC3, TNFSF12-TNFSF13, TOM1, TOM1L2, TRIM13, TRIM33, TRIM65, TRIM73, TSHZ1, TSKU, TTC33, TUBAL3, TWSG1, TYR, UBA3, UBTD1, UHRF2, UMPS, VILL, VWCE, WARS1, WDR35, WDR97, WIF1, WNK2, XIAP, YIF1B, YTHDC2, YTHDF3, ZBTB22, ZBTB7B, ZFP37, ZFP82, ZFTRAF1, ZFX, ZIK1, ZMYND15, ZMYND8, ZNF181, ZNF197, ZNF236, ZNF28, ZNF300, ZNF365, ZNF414, ZNF485, ZNF549, ZNF565, ZNF608, ZNF623, ZNF76, ZSCAN12, ZSCAN4, ZYG11B

Column: pone.0050393.pdf-3-Unnamed_0
Genes (37): ABCG1, AXIN2, B3GALNT1, CINP, COL1A1, CORIN, CPT1B, CPZ, DOCK9, DPH7, FAM174C, FGFR1OP2, FZD7, GAMT, GATB, LGR4, LRIG3, MATN4, MIB1, MMP27, NLGN2, NOL3, OR52N2, PGLS, PTGFRN, RDH16, SHISA2, SIRT6, SLC33A2, STK40, TAF10, TOM1L2, TRIM33, TSHZ1, TUBAL3, WIF1, ZFTRAF1
